Gene lists read by software from the paper's tables and supplementary files (Rummagene). Names were converted to human gene symbols, whatever the organism studied; row order is not kept.

Genes (6): IL15 KRT18 CCL3 CSF1 IL10 IL6
Column: CPT-9999-0-s002.docx-1-Biomarker

Genes (11): IL7 CCL26 IL9 HMGB1 CCL5 CCL13 IL15 CCL4 CCL22 CCL3 IL10
Column: CPT-9999-0-s002.docx-3-Biomarker

Genes (13): IL10 KRT18 CCL5 IL2 HMGB1 CCL3 CCL22 IL7 IL9 SLPI IL17A CSF3 CCL4
Column: CPT-9999-0-s002.docx-4-Biomarker

Genes (7): CCL5 SLPI IL10 IL9 CCL4 HMGB1 IL7
Column: CPT-9999-0-s002.docx-4-Best_combination

Paper: PMC13339636
